Source: Rummagene, which extracts columns of genes from supplementary tables. Genes are given as human symbols even where the study used another organism, and not in the table's order.

Genes (30): CYP19A1, HBE1, HBQ1, CYP2E1, CBS, HBM, HBA1, ADGB, HBZ, CYP3A4, CYP26A1, CYP2C18, CYP4B1, CYP1A1, CYP17A1, MB, CYP8B1, CYP2A7, ALB, HBB, HBA2, NGB, CYP2F1, CYP3A5, HBG2, CYP2C19, CYP3A7, HBD, CYGB, HBG1
Column: sciadv.ado1164_sm.pdf-0-Symbol

Paper: PMC11900884
